Source: Rummagene, which extracts columns of genes from supplementary tables. Genes are given as human symbols even where the study used another organism, and not in the table's order.

Genes (1446): SLC25A34 SYNGR1 FCGR2A LYNX1 SH3BGRL PDE3A C18orf54 IL4I1 PRDM1 FCGR3A NFE2L3 SMOC2 CDH24 CPLX1 ADA TMOD1 CHAF1B FOXC1 FGL2 CCDC9B PABIR2 HELLS HPGD PPP1R12C DIAPH3 CTTNBP2 BCL2 MND1 DISP1 TNFRSF11B DHRS1 CYB5A DPY19L1 RAB6B ATAD5 KLF2 RDH5 KLHDC8B CCDC18 FOXF2 OGFRL1 CCNB2 HADH NCALD RETSAT ZBTB4 CRYAB FXYD6 MACC1 CLMP FBP1 KLF8 PLK4 MPZL2 NFIA MST1 PLK1 POP1 WARS1 IER5L TRPC1 TNFAIP2 PCK2 ARHGEF39 ITM2A CENPH GGTA1 FERMT1 NLRX1 CES3 SSBP2 PRKCB S100P FAM111B PRICKLE2 CYP27A1 ABLIM1 SUSD2 KAZN SOD3 STK32B KCNMB1 EIF4E3 LOXL2 CTHRC1 FEZ1 CRYBG3 GSTM2 STK32C FOS STC2 DAPP1 TRIM59 FOXF1 P3H2 GBP5 DSC2 HSPB6 IRF4 CIDEB IFITM1 SEC14L2 EMP3 MYH11 PMEPA1 ZEB1 KLHDC1 TNFRSF25 GNA15 NLRC5 C1QTNF2 CDC7 GADD45B BLM SBK1 VSIR CAVIN1 NDRG4 CTNNBIP1 RBKS IL17RB GALNT15 LRRK2 WDHD1 CCDC138 PRRX1 TMEM25 ATAD3B TRMT6 KHK CDCA7 ANG SEZ6L2 ZNF697 GLIPR2 ADARB1 ATOH8 TOP2A LHPP CENPF OLFM2 MSX1 CTSF ISYNA1 ADAMTS6 UBE2C WDR90 GSTA4 FAHD2B ADAM8 PLLP NAP1L5 ITGA9 IQGAP3 MORC4 TRPM2 ZWINT HLF TAMALIN DLC1 TMOD2 C4A ACACB SCARA3 CKS2 CFL2 MFAP4 RFWD3 SELENBP1 DNAAF9 FANCB ANKRD34A POU6F1 CXCL10 EID3 FLVCR2 CYBRD1 RAD51AP1 DDX21 PLAU STAT1 PHYHD1 EML1 MFSD2A RNF122 SOX6 TNFSF12 NIBAN2 AKAP6 GPR19 RAD51 TRIB3 JDP2 SALL2 CLIP3 DGKA S100A16 COL4A1 ZFP28 CGAS PTPRU PTPN13 MAGI2 AP1S2 SYNPO2 VCAN SERPINE1 TOM1L2 VLDLR ACOX3 E2F3 ANXA1 PIGW AMT ATP2B4 MZT1 CSTA C12orf75 ZNF485 SLC4A5 MCM8 RHPN1 C5orf34 NCAPH DNASE1 THBS2 SNTA1 C22orf23 SPDYE3 NR4A3 PTGDS TMEM200A RIPK2 CAP2 TESMIN TSPAN7 ZNF761 PPP2R3A KIF2C ANKRD9 CCDC146 PALLD DHRS11 SLC1A5 KIF11 CCNF SASS6 FGFR1 VAT1L PTK6 MLLT11 SLC35G1 GAS2L3 LIFR TUBB6 IRAG1 CGNL1 EPOP CAB39L PIP4P2 CFP SLC25A42 CCNJ SLCO4A1 ETFDH NUSAP1 MALL TWNK TMT1A CLIC3 NDC1 RGS4 ANP32E ITIH5 STAMBPL1 GGN FOSB PDLIM3 KIF23 DNAH17 TSHZ3 TENT5C RRAD SLC12A7 ZFP69B ITPKB CCNE2 SHF CTF1 RAB3IP P2RY1 ATP11A SINHCAF GDPD5 PRR19 TIGD1 MPP1 POLD1 FAM229B PDE5A FILIP1 NRP2 MICALL1 CROT SLC29A2 COL5A2 RBPMS NR4A1 DERL3 CDH3 PPL NOP2 ZNF525 PACC1 CALD1 RAB37 NDN SPON1 MTFR1L PNMA2 SIDT2 EPB41L3 ZMYND15 SEMA6D GBP4 HEATR1 PRR11 DARS2 DENND2A TMTC4 IGF2BP2 MTURN PTPRS NEGR1 KNL1 HSPB1 ATAD2 MGST3 GNAI1 GPR155 FAR2 RBL1 FBXL22 SLC25A4 LRRC4 BEX4 SERPINH1 MXRA7 PLCD4 TMEM37 CENPU GRIP1 THSD4 FAXDC2 JUND KIF24 DSTN SORBS1 C3orf18 TLR2 PDE2A CBX7 ARHGEF37 EVPL ZNF415 SLC25A20 RAD54B ANGPT1 BGLAP CALCOCO1 PPP1R14A CCDC159 TXNIP F13A1 PPP1R12B ZNF469 CD55 PODXL PKIG FZD2 ANK2 C1orf116 CHML SMARCD3 MTHFD1L IGFBP6 TUSC1 KDM8 CELF2 PALM CDA CHADL PPAT FOXD2 MAOA MAFF PPP1R3C DDIAS NUP107 CKS1B CEMIP2 ARHGEF26 JAM2 JMJD7-PLA2G4B RASL12 PLPP7 TIAM1 POLD3 ZSCAN31 KL GLI3 MINAR1 FRMD6 ADAMTSL1 KANK2 ATF3 NR2F1 CHST1 CHEK1 PNPT1 EPHB2 PRR7 FOXM1 CC2D2A DIXDC1 CBR1 SGO1 PBX1 KIF18A SORBS2 POLR2J3 BDKRB1 KCNMA1 BCL2L2 SLC2A12 EPHX3 BUB1B NECAB1 TCF7L1 GOLGA8A GRIN2D JCHAIN STMN1 GPRC5A ITPR1 RIMS3 RMI2 SERTAD1 TUBA1A HGH1 BAG2 EHD3 MCM2 SELENOM UAP1L1 F2RL2 CLCN5 PDZRN3 ATOSA DSN1 PDE1B SYT15 COX7A1 TGIF1 CKAP2 NCR3LG1 MAP1A MYL6 HOXA2 CENPE PECR MYL9 OLFML3 OCEL1 ANKRD13B URB2 CHSY3 JAM3 ABHD8 LPCAT1 ID3 MCM7 SLPI NHS DSP GCOM1 TSPAN18 CCDC69 SOCS3 TMEM132A COL27A1 UBE2S NCEH1 KCNE4 CACNA1H FBXL7 FBXO41 ASS1 VILL JUNB MT1E APOC1 ANKRD37 PODNL1 PDLIM2 TLR3 DCLK2 MICU3 GNG7 LMNB2 KNSTRN BOC UHRF1 PEPD PDLIM7 DHRS7 SOX4 HOPX MYO1B PARPBP HOXA4 TGFBR3 EFS CCDC14 COL1A2 KIAA1549 FRAS1 SLMAP RCN3 ITPKA SLC7A8 CAVIN2 FAM81A MAPK3 RELL2 LY6E ASPM CHRNA5 PABPC1L MEIS2 ILK XPO5 ALDH6A1 SLC37A2 RNFT2 OSBPL3 PER1 FNDC1 SKP2 PSAT1 ZGRF1 SAPCD1 AUNIP UBD HBA2 HBB MDGA1 MKI67 ABCC9 BATF2 EME1 RAB30 ECHDC2 KPNA2 LOX ADAMTS2 SDCBP2 SOCS2 IDNK MSR1 SGCE ANGPTL4 RAB38 SLC30A4 ADAMTS12 PRKAR2B DNAJB5 SPP1 LINGO1 GCNT2 GJB2 HEYL ENTPD5 PMM1 PGF RASGRP2 CELSR3 RTEL1 GTSE1 RGS5 NICOL1 CH25H MYB TCEAL7 ACKR3 CEACAM6 GPX3 SLC60A1 PDZK1 CBR3 PUS7 TLE4 SNX24 MAF GADD45G SPEG MMS22L PLEKHG4 CDCA8 NFASC CHD7 FSCN1 P2RY2 FANCI SVIL PLIN4 NACAD C3orf70 NDRG2 DDX11 STON1 XRCC2 LRP8 TKFC CSRNP1 ACADS ZNF443 HOXA5 SNX10 INKA2 ELL2 ADAMTSL3 SCN4B RNF180 ZNF711 PALMD DSCC1 MSH2 CHTF18 PRUNE2 TTYH3 RHOJ ICAM1 IL32 RECQL4 TIMP1 DUSP1 ITGA7 BAG3 TUBB3 SYNC MOCS1 LACTB2 PTGFR CEACAM5 TFRC CDH11 PLEKHO1 HSPH1 PPM1L CHAC1 MAST4 AGRN P4HA1 HSPA2 TMEM220 TGFB1I1 FLNC SLC5A6 DCN AHNAK HES6 PIWIL4 ICA1L WASF1 WFDC1 GSN PDCD4 LTBP4 TRAIP BRIX1 ARLN PDZD2 GLCCI1 NME4 AHDC1 HAVCR2 ABTB3 CLTB MELTF SLC12A8 SLC9A9 OIP5 PODXL2 AMOTL1 FAM117A CXCL16 KLF4 TMEM253 MCM4 MEST ACAA1 TSPYL2 DACT3 LYAR GNAO1 FOXRED2 BAIAP2 PRKDC TCF21 NETO2 CENPL LDHD AKAP12 ALDOC TRIP13 CSRP2 S100A9 KCTD11 PKDCC DKC1 CRADD ZNF426 NUP155 PARD6G ACOT11 CAMK2G EFCC1 CD300LF DTL STAC3 RFX2 SPAG16 MMP14 RCAN2 VSIG1 TMEM74B ATP5PF DMD ASAP3 HK1 EPHA4 EPM2A DLGAP5 QSOX2 NPR1 CPXM2 TAGLN IFI44L MAP3K21 ZBTB47 ZFP36 ANTXR2 FBLN1 MAOB RORA ERCC6L ACADSB NCAPG2 APOBEC3B LTB4R HENMT1 CD27 KIF20B GPR157 ABLIM3 RAD54L NACC2 ADAT2 TMEM154 TNFSF4 SMPD3 PTGR1 SBSPON DPP4 CCNB1 FMO4 FLNA MAP1B SYNM COL1A1 FANCD2 ADIRF FAM110B MAP6 ZNF572 IL17D CLCN4 PPM1K GEN1 FIGNL1 FAM107A ACBD4 MET COL12A1 GLUL ALDH3A2 GAS1 KIF15 PVR PHLPP2 CLDN5 KCNC3 DMPK PAQR7 ADAMTSL2 ZDHHC23 CENPO CHDH HEBP1 OSCAR CSPG4 DUSP5 CXCL12 GINS1 CASTOR1 E2F1 SLC11A1 ADAMTS1 POLQ ATP1B2 EMP1 GRHL1 FAM13A OSBPL1A ASCL2 CKB PLCXD1 P2RY6 GPR146 HYI SFRP1 C2 NOD2 SLAMF7 CXCL9 SOX17 NPTXR ETNK2 PAQR4 PDE7B HAPLN3 EGR3 FBXO32 PCNA ACAN ATR PIM2 ICAM3 MXI1 KRT7 SULT1A1 SOX7 RUMY4 BLVRB SELENOP CHI3L1 ARID3A GYPC GEM CLDN1 HAGHL EZH2 TMEM120A AQP3 CNRIP1 ATAD3A ROR2 CDK1 KIT CCDC34 BLOC1S1 MPP2 RNF32 CA2 LRRC3 NCAPD2 SKA1 LRRN4CL CBX2 CCNE1 GDPD3 CIT GLTP ACSF2 TICRR AKR1C3 YOD1 MEX3A ADGRE2 EPHX2 ARMCX1 TP53I3 VAMP2 TPD52L1 ASPN ZNF239 RTL8B CA11 SHCBP1 RETREG1 CPE TONSL FGFR4 COL5A1 FERMT2 BTD SPARC ACER2 CPZ TNS1 CPNE5 MXD1 SCHIP1 FRZB MPP7 FANCA OAS3 LMNB1 CMTM1 FKBP1B RGMA C1orf115 NUDCD1 CD36 MELK KLF9 GNAL MAP3K20 BYSL STRIP2 LILRA6 MT1F RFC4 MCAM TEAD4 LAMC2 CENPN SOX9 NCS1 RERG HSP90AA1 BMP1 DGKG KLF10 MEIS1 KCNN3 ADGRG1 INKA1 LAYN DNAJC2 MEI1 SAPCD2 MT2A RECK RAI2 COPZ2 ANGPT2 MPC1 CERS4 REEP6 TNFSF9 ZNF185 ZNF425 AHNAK2 THBD TMEM8B TMEM47 MDFI DUOX1 FCGR1A ENC1 SPAG5 PLCD1 CNN1 FAP TIMP3 LDOC1 FAM91A1 MTHFD2 CAND2 PLCL1 SPON2 PRR4 RAB15 SPAG4 PBLD KIF26B FOLR2 CFD TST APOE CCT2 BTG2 BGN PGM2L1 DTX3 GGH FKBP5 SPARCL1 EPS8L1 SLC8A1 PRC1 IGF2BP3 ITGAX RNLS OSMR DBF4 MXRA5 NEXN TSPAN5 MASTL PIK3AP1 MCC MAGEH1 KCNE3 ZBTB7C KANK1 CDC20 SLC22A17 DNA2 TIPE1 VSIG10L CACNA1C ABCG2 NR3C2 SGK1 ZNF765 CSE1L ME1 ADAMTSL4 NMRK1 RPS26 MINDY1 TBC1D31 EPHX1 PGGHG ERI1 DNMT1 SASH1 S100B PTN TRPS1 TM7SF2 ZER1 LIN7B TAFA5 TOPBP1 SMC2 LRFN4 ANLN EPHB4 LIMS2 DEPDC1 PPP1R3F PAICS SAT2 CHEK2 TIMELESS CSRP1 CYSLTR1 PER3 SLC46A1 B3GNT8 SPART ZFPM2 SECTM1 TACSTD2 SPDL1 SGO2 EGR1 SMPDL3A RRM2 SERPINB1 RHOB FMNL2 ZNF626 TSPAN2 STIL DAAM2 ECM1 PARP14 NUF2 PRRT1 CLSPN MSH5 ABHD6 ID4 PPM1N NCAPD3 PLPPR4 ARHGAP11A PIM1 APLN ASB2 PLOD3 TPX2 TFEC MICB WDR62 GFOD1 SLC67A1 AKAP19 MC1R ANOS1 CDKN3 PROSER1 MSRB3 ACY1 CAV1 ANO10 CRYL1 ITGA11 INMT B3GALT4 MPDZ ID1 NAGS P3H1 LTB4R2 SYTL1 TNS2 PPM1H GNAZ DNMT3B SOX15 ELOVL4 PHF14 TMTC1 FGF2 ZNF853 UBE2T ABAT PAMR1 SSR4 BDH2 MTBP POU2AF1 GPM6B ACADM MYO7A TCEAL3 SMDT1 SIT1 TEF SLC25A23 SEMA4A MT1X TXNDC5 SCML1 PRADC1 ZNF468 RAB27A TEDC2 SETBP1 DNAJC18 SNRPD1 SKA3 RNF207 MID2 PRNP FEN1 OLFML2B RFC3 PDK4 BMP8A SMIM14 NTN1 S100A8 OAT NFIC HMGB3 LEF1 MKNK2 CCNA2 ADAMTS14 CDKN2B FCHO1 ARHGAP10 F2R IKZF2 CRY2 TCEAL1 BNIP3 C1QTNF6 SATB2 FPR3 C1orf21 GABARAPL1 SRCIN1 CBFB PTPRCAP DCAF13 RPL22L1 IL11RA INHBA TDRP LPAR1 LNX1 AJM1 C15orf62 TP53INP2 SOBP SLC17A9 DGAT1 TACC3 HSPB8 LIF GINS2 PRDM8 COL4A4 ADAM12 MANEAL SLC39A10 CCDC107 RGS2 RBPMS2 CDC25B DZIP1 TPM1 SLC37A4 FNBP1 ZNF789 CD84 CXCL8 N4BP3 THY1 CDKN1A KIFC1 SRPX BBC3 SMAD9 BRCA2 LOC728392 DBF4B CPED1 RILP SCIN ACE FIRRM TPM2 PBXIP1 ZNF367 RAP1A HSPD1 COL8A1 STEAP1 SSC5D PRKG1 ZNF799 GJC1 PTGS1 FHL1 MYLK CKAP2L OSGIN1 ARHGAP39 RNASE4 TNFRSF10B CADM4 ERRFI1 MYOCD NIBAN1 COXFA4L2 BMP6 RGMB ACTA2 TYMS GLRX APBB1 PIF1 COL5A3 ZNF331 BMERB1 SULF1 PCDHGB7 KIAA1614 GPRASP2 TOX ACSL5 SYNE1 USP2 MAD2L1 PRIM1 MATN2 TOP1MT AURKA ACO2 EAF2 PGM5 TTF2 ECT2 ZSCAN18 TOMM34 RARRES1 BOP1 TTC22 LPP PRIM2 SLAMF8 ACTG2 SPACA9 PTK7 ALKBH7 IL6R MFAP2 CXCL1 ORC6 RASD2 TNXB SMTN TMEM266 ROGDI CIP2A LYVE1 RTL5 IL18BP TMEM79 HROB CLEC3B JUN PRR5L PSRC1 CHORDC1 IL2RA GNA11 KCNH2 CAD GTPBP4 CCL28 MMP28 CDC25A CENPW CDON ATP13A3 PEG3 ASF1B ZWILCH ST6GALNAC6 INPP5J LMOD1 PDGFRB RCC2 CLU CLIP4 SNRPN LGI4 RUNX1 TUBG2 CACNB2 CDT1 ABHD11 HSD17B6 RPS6KA5 ZNF28 LAMP3 RIPK4 MMP11 IMPA2 BORA TMC7 TNFRSF6B TCP11L2 MYBL2 ANPEP POPDC1 C14orf132 GAB1 CLDN15 ENPEP PAX8 RPL36A SATB1 BRCA1 LARP6 ARHGEF25 NDC80 BAMBI IL1RN ABI3BP METTL27 BCAS1 PITPNM3 PKIA GPRASP1 IGFBP3 MRGPRF ST3GAL3 GHR FAM124A PID1 DEPDC1B SIX4 CES2 KNTC1 NHERF1 ADAMTS7 GINS4 RNF217 CDCA5 PERP AIF1L CYSTM1 TSC22D3 HELB KCNIP2 TMEM217 TTC9 NAALADL1 COL3A1 PDLIM4 IQCN AOC3 CEP55 SUV39H2 PXMP2 KAT2B SLC52A2 SIK1 CHST15 H2BC11 IFI6 RUMY2 PDGFD ZCCHC24 FYCO1 GLIS3 BICD1 SLC2A4 PINK1 PILRA LRCH2 TMEM256 FMO5 NRCAM CITED2 HSPB2 RNASE1 PMP22 CEBPD CSTB HPDL MAPKBP1 TARBP1 PITX1 INPP5A
Column: 12967_2021_2903_MOESM1_ESM.xlsx-Supplementary_Data_1-id
Caption: with the criteria of that target genes identified by at least 8 out of **1**  Additional file 1: 1492 DEGs in GC obtained from TCGA

Genes (6): ZNF609 FGD4 CYSTM1 LARP1B SLC41A2 KLHDC10
Column: 12967_2021_Article_2903.nxml--Gene_symbol
Caption: the six DECs. The principal characteristics of the six DECs were listed in Table **3**  Essential characteristics of the six differently expressed circRNAsFGD4ZNF609LARP1BKLHDC10C5orf32SLC41A2

Paper: PMC8161999
